Paper: PMC10086010
Source: Rummagene, which extracts columns of genes from supplementary tables. Genes are given as human symbols even where the study used another organism, and not in the table's order.

Column: 41467_2023_37698_MOESM5_ESM.xlsx-6a-pathway_name
Caption: cells (OPCs), endothelial cells, vascular leptomeningeal cells (VLMCs) and pericytes (Fig. 5b–d, Supplementary Data **2**)  Supplementary Data 2
Genes (14): SELE, F11R, THY1, PTN, TNF, FASLG, SEMA3F, SELPLG, FN1, SPP1, NAMPT, THBS1, CSF3, CRYGC
